Gene lists read by software from the paper's tables and supplementary files (Rummagene). Names were converted to human gene symbols, whatever the organism studied; row order is not kept.

Genes (205): TNF, PLD2, TIMP1, GSTP1, FURIN, ETV3, RELA, GCG, CALM3, IGF1, COX8A, ACE, SMCP, RGS2, CARD8, CYP1A2, CIC, ADRB2, IRF6, ALB, KRIT1, IL10, CD79A, CALM1, HMOX1, ITM2B, CYP2J2, NCKIPSD, NPY, APOE, IL6, NFKB1, KLKB1, PRH1, HSPA4, C2, VCAM1, SOD1, PDC, NANOS2, MTHFR, IFNG, MOCOS, POMC, TRPC3, PMEL, ZNF384, ARSA, CD4, SSB, DDT, AHR, NQO1, HGF, PTGS2, A2M, TMEM37, ELAVL2, IL5, SLC26A4, COL14A1, LEPROT, EDNRA, CRH, MRS2, GPX1, KCNMB1, CCL11, IL1RN, GCLC, RETN, MSC, AOC1, TWIST1, ADRA2B, IL18, RAN, IL21, HDAC9, IL1B, PTEN, CAT, EGFR, CHGA, GSTK1, INS, GTF2E2, LEP, MTTP, HSD11B2, ADM, FASLG, ENPEP, TBX21, PPIA, ATF7IP, TH, MPO, PTGDS, KLK1, MMP1, AR, CAMKMT, GYPA, VIP, SLC6A4, CFP, DPP4, CS, PAPPA, SERPINA1, LEPR, GRAMD4, ADIPOQ, NR1I2, CALM2, CA9, RASA1, CRP, VEGFA, ARCN1, MARK1, ALDH2, SERPINE1, MAPT, PGR, SLCO6A1, AMBP, PLAT, PRL, STMN1, TYRP1, CYP2C19, NOS2, JTB, NR3C1, EDN1, AKT1, SPP1, TBXA2R, GTF2E1, CD40, CCL27, HP, CCL2, TGFB1, CCN2, MBL2, AGXT, BDNF, PRB1, MMP9, NLRP3, VWF, CPAP, EPX, ANG, ESR1, KLK3, FOS, TXNIP, PPARG, TLR3, TLR4, IL2, CSRP1, PNP, LMAN2, NHS, KLK8, PRH2, SLPI, CXCL8, XK, SELE, SOD2, SMC2, ACTG2, MRC1, FN1, BCL2, CPOX, COX5A, SELL, CST3, APOA1, FES, ICAM1, ALDH7A1, GSTT1, TGM2, UTS2, ISYNA1, PIAS2, AVP, IL4, ABO, TP53, TSC22D3, NOS3, ROS1, MMP2, FGD1, TFPI, TNFSF10
Column: 12920_2018_331_MOESM5_ESM.xlsx-GO_BP-Gene; 12920_2018_331_MOESM9_ESM.xlsx-Ranks-Gene_Symbol; 12920_2018_331_MOESM10_ESM.xlsx-all_scores-Gene_name; 12920_2018_331_MOESM7_ESM.xlsx-Лист1-Gene_Symbol; 12920_2018_331_MOESM4_ESM.xlsx-ToppGene-GeneSymbol; and 3 more
Caption: number of over-represented GO biological processes - 24 and 27 processes, respectively (Additional file **5**)  Criterion 3 results. (XLSX 18 kb)

Genes (12): NFKB1, IRF6, ICAM1, TLR4, POMC, IL10, PNP, SELL, ADRB2, CAT, AKT1, CST3
Column: 12920_2018_331_MOESM9_ESM.xlsx-Disease_SNPs-Unnamed_3
Caption: hypertension (e.g., diabetes mellitus, arthritis, myocardial infarction, kidney diseases, diabetic nephropathy). According to criterion **9**  Criteria 8-10 results. (XLSX 20 kb)

Genes (203): CIC, ACE, ALDH2, IFNG, APOA1, TGM2, RELA, BCL2, SMC2, KLK3, FES, TGFB1, CD79A, SLPI, DPP4, TFPI, EPX, CAMKMT, CYP2J2, MBL2, NLRP3, AKT1, SELL, COX8A, GCG, MOCOS, JTB, ALB, PDC, IL18, TNFSF10, IL1B, APOE, HMOX1, FASLG, AR, CCL2, SLC26A4, TRPC3, CCN2, FN1, MARK1, KRIT1, INS, TLR4, FOS, GPX1, CCL27, ACTG2, PPARG, CD4, EGFR, SSB, IL1RN, MRS2, MSC, ADIPOQ, CYP2C19, ABO, ESR1, CCL11, CYP1A2, MMP9, FURIN, AGXT, CALM3, AVP, GSTP1, IL21, BDNF, GTF2E1, A2M, ELAVL2, PLD2, CFP, ROS1, PRH1, IL5, ITM2B, NCKIPSD, IL10, KLKB1, NHS, NPY, CD40, CRH, NQO1, LEPR, GYPA, DDT, TSC22D3, HSPA4, PTEN, EDNRA, CAT, PNP, HGF, SERPINA1, COX5A, SLCO6A1, MAPT, ICAM1, ISYNA1, XK, GTF2E2, LEP, VEGFA, IGF1, FGD1, IL2, CHGA, IRF6, PPIA, TIMP1, ANG, CS, SMCP, SOD1, PRB1, MRC1, SOD2, MPO, GRAMD4, TBX21, PAPPA, KCNMB1, MTHFR, ETV3, NFKB1, EDN1, CARD8, HSD11B2, TYRP1, SLC6A4, TP53, ZNF384, PGR, CALM1, UTS2, ALDH7A1, PMEL, CPOX, ENPEP, PIAS2, LEPROT, STMN1, NANOS2, CALM2, MMP2, HDAC9, COL14A1, TNF, VCAM1, TXNIP, ADM, GSTT1, CRP, NR1I2, VWF, NOS2, RAN, RETN, ARCN1, SELE, TBXA2R, KLK1, RGS2, PRH2, NOS3, MTTP, HP, CPAP, RASA1, POMC, PTGDS, GCLC, KLK8, TMEM37, C2, CST3, VIP, LMAN2, IL6, SERPINE1, CSRP1, NR3C1, GSTK1, AMBP, CA9, TWIST1, MMP1, TH, PRL, AHR, TLR3, PLAT, ADRB2, SPP1, ATF7IP, ADRA2B, PTGS2, ARSA, IL4
Column: 12920_2018_331_MOESM3_ESM.xlsx-endeavour_result_all-Gene_name
Caption: were TNF, FN1, NFKB1, TGFB1, APOA1, EGFR, MMP9, RELA, AKT1, and PLAT (Additional file **3**)  Criterion 1 results. (XLSX 59 kb)

Genes (10): IL10, SPP1, CST3, TLR4, POMC, NFKB1, ICAM1, ADRB2, AKT1, CAT
Column: 12920_2018_Article_331.nxml--Gene_name
Caption: at candidate gene identification. Among the existing tools for gene prioritization, there are Endeavour [4**1**]  Top 10 genes with the highest priority according to average rankIL10TLR4CATNFKB1AKT1ADRB2ICAM1CST3POMCSPP1

Genes (30): ANG, POMC, NLRP3, CD40, ZNF384, SLC6A4, ADRB2, GCLC, ICAM1, AHR, IRF6, SMC2, TLR3, NFKB1, TNFSF10, CST3, IL10, MMP1, SERPINA1, SELL, PNP, SPP1, PRB1, CAT, AKT1, CARD8, RETN, HSPA4, C2, TLR4
Column: 12920_2018_331_MOESM8_ESM.xlsx-SNP_list-Gene
Caption: found in the eQTL. Moreover, we revealed that there were 1425 SNPs (Additional file **8**)  Criterion 7 results. (XLSX 63 kb)

Paper: PMC6389037
